Source: Rummagene, which extracts columns of genes from supplementary tables. Genes are given as human symbols even where the study used another organism, and not in the table's order.

Genes (8): CD19 IL4 CD4 FOXP3 PTPRC IL17A CD8A NCAM1
Column: mmc1.docx-0-Antigen

Paper: PMC12621562
